Paper: PMC9779127
Gene lists read by software from the paper's tables and supplementary files (Rummagene). Names were converted to human gene symbols, whatever the organism studied; row order is not kept.

Column: ijms-23-15559.pdf-1-Immune-Related_mRNA
Genes (15): CHUK, CMTM8, CTF1, ECD, GDF10, HSPA5, ICAM2, IREB2, MAPK3, NR2F1, RABEP1, RXRB, TANK, TBK1, TNFRSF14
